Paper: PMC8377411
Source: Rummagene, which extracts columns of genes from supplementary tables. Genes are given as human symbols even where the study used another organism, and not in the table's order.

Column: mmc1.docx-0-Gene
Caption: Multimedia component 1
Genes (6): IL10, IL13, IL4, IL6, MMP13, MMP3
